Gene lists read by software from the paper's tables and supplementary files (Rummagene). Names were converted to human gene symbols, whatever the organism studied; row order is not kept.

Genes (13): CCL2, CCL3, CCL4, CCL5, CXCL10, CXCL8, IL10, IL13, IL17A, IL4, IL5, IL6, VEGFA
Column: v1.xml-Table_3-Unnamed_0

Paper: PMC4753084
